Source: Rummagene, which extracts columns of genes from supplementary tables. Genes are given as human symbols even where the study used another organism, and not in the table's order.

Genes (8): F7, F9, F2, F8, F3, ATP5PF, F10, F5
Column: AOS-84-42960.nxml-Table_1-Itemsa

Paper: PMC11971946
